Paper: PMC9301984
Gene lists read by software from the paper's tables and supplementary files (Rummagene). Names were converted to human gene symbols, whatever the organism studied; row order is not kept.

Column: retina-42-1545.nxml--Family_No
Caption: Full-field ERG was performed on 33 patients of which 1**5**  Electroretinography Characteristics of the Stargardt Disease Sibling PairsF1F2F3F5F6F7F8F9F11F12F14F15F16F17F19
Genes (9): F7, F3, F5, F11, F2, ATP5PF, F9, F8, F12
